Paper: PMC6549576
Gene lists read by software from the paper's tables and supplementary files (Rummagene). Names were converted to human gene symbols, whatever the organism studied; row order is not kept.

Column: MCS003434Pod.nxml--Symbol
Caption: daily from October 2015. The expression level of sorafenib target genes is presented in **Table 2**  Expression levels (log2 fold change compared with normal ovarian tissue) for imatinib-targeted genesABL1CSF1RKITNTRK1PDGFRAPDGFRBRET
Genes (7): ABL1, CSF1R, KIT, NTRK1, PDGFRA, PDGFRB, RET
